Paper: PMC11464599
Source: Rummagene, which extracts columns of genes from supplementary tables. Genes are given as human symbols even where the study used another organism, and not in the table's order.

Column: 41537_2024_Article_506.nxml-Table_2-Unnamed_0; 41537_2024_Article_506.nxml-Table_3-Beta_value; 41537_2024_Article_506.nxml-Table_4-Beta_value
Genes (7): APOL3, CSNK1E, GRM8, KIF17, MLLT3, SETDB1, UBA6

Column: 41537_2024_506_MOESM1_ESM.docx-0-Gene
Genes (72): ADCY10, AHSP, APOL3, ARID3B, ASB10, ATP10A, ATXN10, BCAT1, BPI, C11orf58, CCDC47, CDHR5, CLIP4, COL11A2, CSNK1E, DCHS2, DDX42, DLX2, DNAJB12, DNMBP, EIF4A1, EPHA6, GGTA1, GRM8, HDAC5, HINT3, IGDCC4, IGSF8, INSYN1, IRGM, KCNG1, KCNIP2, KIF17, LENG9, LTAP1, LY86, MAML3, MLLT3, MON2, MRPL28, MUC1, NFATC2, PCF11, POGLUT1, PPP1R13L, PRDM8, PTCD3, RARA, RBPMS, RFX8, RNF103, RPS6KA2, RTN2, SAMD12, SENP3, SERTAD2, SETDB1, SNX10, SPHK2, SSR1, STK17A, TBXT, TNFAIP8, TOX2, TRMT10C, UBA6, UBAP2L, UCP2, WDTC1, ZC3H4, ZFP36L1, ZNF138
